Paper: PMC6403248 (part 4 of 5)
Source: Rummagene, which extracts columns of genes from supplementary tables. Genes are given as human symbols even where the study used another organism, and not in the table's order.

Column: 41467_2019_9028_MOESM8_ESM.xlsx-gene_sets-Unnamed_185
Caption: 19 M2, and 14 M3 patients relative to normal bone marrow cells (n = **5**)  Supplementary Data 5
Genes (24): GSS IL1RAP ITGB4 JAZF1 MYL6B NABP1 NUDT21 NUMA1 OXCT1 PARPBP PER2 PIK3R2 PLA2G6 PTGS2 PXDN RNF149 SEC61A2 SLC11A2 SNAPC2 STOM UBE2C UBE2W VPS13C ZDHHC14

Column: 41467_2019_9028_MOESM8_ESM.xlsx-gene_sets-Unnamed_186
Caption: 19 M2, and 14 M3 patients relative to normal bone marrow cells (n = **5**)  Supplementary Data 5
Genes (25): GTF2F1 IL2RG ITSN2 JDP2 MYO5C NAPEPLD NUP88 P2RX4 PARG PAWR PER3 PIWIL4 PLIN2 PYGL R3HDM4 RNF166 SECISBP2 SESN1 SLC12A2 SNRNP27 SUPT7L UBE2V1 UFM1 VPS26A ZFR

Column: 41467_2019_9028_MOESM8_ESM.xlsx-gene_sets-Unnamed_187
Caption: 19 M2, and 14 M3 patients relative to normal bone marrow cells (n = **5**)  Supplementary Data 5
Genes (23): H2AZ2 IL6ST JUP NAA38 NBN OXCT1 P2RX7 PBX1 PCCB PEX10 PLA2G4A POLR2B RAB1A RAB2A RNF213 SGMS1 SLC12A5 SOCS2 TAOK2 UBE2V2 VPS33B VPS37A ZMYM4

Column: 41467_2019_9028_MOESM8_ESM.xlsx-gene_sets-Unnamed_188
Caption: 19 M2, and 14 M3 patients relative to normal bone marrow cells (n = **5**)  Supplementary Data 5
Genes (24): ILF3 KANK2 KANSL1L MACROH2A1 NAE1 NCKAP1L OXR1 P2RY10 PCDH9 PCNA PEX14 PLCG2 POM121C RAB1B RASSF8 RP2 SH3GLB1 SLC16A7 SOD3 TCF4 UROS VPS53 WDR26 ZNF266

Column: 41467_2019_9028_MOESM8_ESM.xlsx-gene_sets-Unnamed_189
Caption: 19 M2, and 14 M3 patients relative to normal bone marrow cells (n = **5**)  Supplementary Data 5
Genes (25): INF2 KCNA2 KCNE3 MACROH2A2 NAP1L5 NDUFAF7 PABPC1 PADI2 PCNA PDIA4 PGLS PNP PPIF RABL2A RBFOX2 S100A11 SIAE SLC18A2 SLC35E2B SOX15 TFDP2 USP15 WRN WSB1 ZNF384

Column: 41467_2019_9028_MOESM8_ESM.xlsx-gene_sets-Unnamed_190
Caption: 19 M2, and 14 M3 patients relative to normal bone marrow cells (n = **5**)  Supplementary Data 5
Genes (24): HACL1 INO80D KCNIP2 KCTD1 NASP NEK3 PAIP1 PALD1 PDIA6 PIGU PITPNA POLG2 PPME1 RAD1 RBM19 S100A8 SIKE1 SLC2A3 SLC46A3 SOX2 TIMM17A VTI1A WT1 ZNF592

Column: 41467_2019_9028_MOESM8_ESM.xlsx-gene_sets-Unnamed_191
Caption: 19 M2, and 14 M3 patients relative to normal bone marrow cells (n = **5**)  Supplementary Data 5
Genes (24): HADH INPP4B KCNJ5 KDM4B NCAPH NFX1 PAM PAPSS2 PEBP1 PIK3CG PLEKHB2 POLI PPP2R3A RALBP1 RGS2 SAMSN1 SLC15A2 SLC35D1 SLC7A1 SRSF11 TM4SF1 WDR5 XPNPEP1 YME1L1

Column: 41467_2019_9028_MOESM8_ESM.xlsx-gene_sets-Unnamed_192
Caption: 19 M2, and 14 M3 patients relative to normal bone marrow cells (n = **5**)  Supplementary Data 5
Genes (24): HADHA INPP5D KDM5A KDM5D NDFIP1 NIFK PAPOLA PAQR7 PEMT PKP4 PLK4 PPP1R10 PPP3R1 RAP1B RHOT1 SAT1 SLC18A2 SLC38A1 SMARCA4 SUPT7L TOMM20 WDR77 YTHDF3 ZCCHC8

Column: 41467_2019_9028_MOESM8_ESM.xlsx-gene_sets-Unnamed_193
Caption: 19 M2, and 14 M3 patients relative to normal bone marrow cells (n = **5**)  Supplementary Data 5
Genes (24): BLTP2 HAUS7 INSIG2 KDM5B NDN NKTR PAX5 PBX1 PFAS PML PMPCB PPP6R2 PTRH2 RAPGEF2 RIC8A SERPINA1 SLC25A53 SMG1 SOCS2 TACC1 TOPBP1 WDR90 ZBTB41 ZDHHC11

Column: 41467_2019_9028_MOESM8_ESM.xlsx-gene_sets-Unnamed_194
Caption: 19 M2, and 14 M3 patients relative to normal bone marrow cells (n = **5**)  Supplementary Data 5
Genes (24): HBS1L INTS4 KDM7A KIDINS220 NDUFA9 NLK PCBP2 PDCD1 PFKM PMS2 PNPLA2 PREP PYGL RBM28 RNASE2 SH3BGRL3 SLC26A3 SMN1 SPTLC2 TBCB TPX2 WRAP53 ZMAT3 ZMIZ1

Column: 41467_2019_9028_MOESM8_ESM.xlsx-gene_sets-Unnamed_195
Caption: 19 M2, and 14 M3 patients relative to normal bone marrow cells (n = **5**)  Supplementary Data 5
Genes (24): HCLS1 INTS7 KIF14 KRT17 NDUFAF2 NOL7 PCDH9 PDCD1LG2 PGM1 POLA2 POLE3 PRRG4 RAB10 RIC8A RNASE6 SKAP2 SLC27A1 SMYD3 SREBF1 TCF25 TRH ZMYM2 ZMYM6 ZNF367

Column: 41467_2019_9028_MOESM8_ESM.xlsx-gene_sets-Unnamed_196
Caption: 19 M2, and 14 M3 patients relative to normal bone marrow cells (n = **5**)  Supplementary Data 5
Genes (24): HDAC6 IQGAP1 KLF10 KRT18 NDUFB8 NUCKS1 PDE3B PDE4B PHF19 POLD2 POLG PRSS21 RAB29 RIOK3 RPS4Y1 SLC25A37 SLC28A2 SPAG6 SRM TEK TRIM16 ZMYND8 ZNF175 ZNF8

Column: 41467_2019_9028_MOESM8_ESM.xlsx-gene_sets-Unnamed_197
Caption: 19 M2, and 14 M3 patients relative to normal bone marrow cells (n = **5**)  Supplementary Data 5
Genes (23): HDLBP ITGA6 KLF2 LAMC1 NFIA NUFIP2 PDE8A PDIA6 PHPT1 POLD3 POU2AF1 PSD4 RFXAP RPL37A RRM2 SLC2A3 SLC31A2 SPEN STAB1 TGM3 TRMT11 ZNF518A ZNF91

Column: 41467_2019_9028_MOESM8_ESM.xlsx-gene_sets-Unnamed_198
Caption: 19 M2, and 14 M3 patients relative to normal bone marrow cells (n = **5**)  Supplementary Data 5
Genes (22): HIPK1 ITGB1 KLHL11 LAMP2 NME1 NUP50 PDGFRB PDZD8 PKIG POLR2J PPP1CB PSMD3 RGS18 RRAS2 RSU1 SLC35D2 SLC4A7 SPTAN1 STK38L THRA TSC22D1 ZNF638

Column: 41467_2019_9028_MOESM8_ESM.xlsx-gene_sets-Unnamed_199
Caption: 19 M2, and 14 M3 patients relative to normal bone marrow cells (n = **5**)  Supplementary Data 5
Genes (21): HIRIP3 ITGB3BP KRT17 LAX1 NOC3L NUP42 PDZD8 PGK1 PKP4 POT1 PRC1 PTAFR RHOU RRP15 SAMHD1 SLC38A9 SLC6A6 SPTBN1 STX6 TINAGL1 TTC3

Column: 41467_2019_9028_MOESM8_ESM.xlsx-gene_sets-Unnamed_200
Caption: 19 M2, and 14 M3 patients relative to normal bone marrow cells (n = **5**)  Supplementary Data 5
Genes (21): HLF ITM2A LAIR1 LDLRAD4 NPR3 OCIAD1 PDZK1IP1 PHOX2A POLA1 PPAT PRCC PTBP3 RMI1 SBNO1 SCAMP1 SLC46A3 SLC7A7 SRP19 SUZ12 TJAP1 TYMS

Column: 41467_2019_9028_MOESM8_ESM.xlsx-gene_sets-Unnamed_201
Caption: 19 M2, and 14 M3 patients relative to normal bone marrow cells (n = **5**)  Supplementary Data 5
Genes (20): CIMAP1B HM13 ITPR2 LCMT2 LGALS12 NSMCE4A PERP PIGK POLQ PRDX3 PRKAB1 PTGDS RNF149 SCN1B SLC4A1 SLCO3A1 STK10 TAF1C TLE3 URI1

Column: 41467_2019_9028_MOESM8_ESM.xlsx-gene_sets-Unnamed_202
Caption: 19 M2, and 14 M3 patients relative to normal bone marrow cells (n = **5**)  Supplementary Data 5
Genes (21): HMCES ITSN2 LEF1 LGALS3 NUDT11 OGT PEX11A PIK3R2 POLR1E PRIM1 PRKD3 PTP4A3 RPE SCUBE3 SEC14L1 SLC6A4 SMG1 TAGLN2 TCF7L2 TLN1 USP14

Column: 41467_2019_9028_MOESM8_ESM.xlsx-gene_sets-Unnamed_203
Caption: 19 M2, and 14 M3 patients relative to normal bone marrow cells (n = **5**)  Supplementary Data 5
Genes (21): HNRNPM JMJD1C LILRB3 LIN7A OAT OSBPL3 PF4 PLAC8 POLR2I PRKAR2B PRMT5 PTPRN2 RPS11 SDHC SEC24B SMIM14 SNAP23 TAL1 TEC TMEM231 USP34

Column: 41467_2019_9028_MOESM8_ESM.xlsx-gene_sets-Unnamed_204
Caption: 19 M2, and 14 M3 patients relative to normal bone marrow cells (n = **5**)  Supplementary Data 5
Genes (20): HNRNPUL1 JMJD6 LITAF OCIAD2 OSGEPL1 PGLYRP1 PLAG1 POP7 PROM1 PRSS2 PXMP4 RPS24 SEC23B SF3B1 SNX11 SOX4 TARBP1 TLE4 TMEM50B VAC14

Column: 41467_2019_9028_MOESM8_ESM.xlsx-gene_sets-Unnamed_205
Caption: 19 M2, and 14 M3 patients relative to normal bone marrow cells (n = **5**)  Supplementary Data 5
Genes (21): HPS4 KAT6A LMAN1L LMLN ORC1 OTUD4 PHF20L1 PLCL2 PRDX4 PRPF4 PSMA2 PYCR1 RPS4Y1 SEC23IP SFPQ SP1 SPATA6 TCF7L2 TMEM185A TMEM87A VDAC3

Column: 41467_2019_9028_MOESM8_ESM.xlsx-gene_sets-Unnamed_206
Caption: 19 M2, and 14 M3 patients relative to normal bone marrow cells (n = **5**)  Supplementary Data 5
Genes (19): HSD17B10 KCNQ5 LMNB1 ORC3 OXR1 PI16 PNRC1 PRG2 PSMC3 RAB1B RSBN1L SELL SFXN3 SPPL2A SRSF3 TELO2 TNS1 TPR VPS13C

Column: 41467_2019_9028_MOESM8_ESM.xlsx-gene_sets-Unnamed_207
Caption: 19 M2, and 14 M3 patients relative to normal bone marrow cells (n = **5**)  Supplementary Data 5
Genes (20): CPLANE2 HSP90AB1 LOXL4 OXCT1 PAFAH1B1 PIK3IP1 POGLUT2 POLB PRIM1 PTCD3 RAB31 RAD51AP1 SERPING1 SH3BGRL SRSF4 ST6GALNAC3 TK1 TPSAB1 TRAPPC3 WDR11

Column: 41467_2019_9028_MOESM8_ESM.xlsx-gene_sets-Unnamed_208
Caption: 19 M2, and 14 M3 patients relative to normal bone marrow cells (n = **5**)  Supplementary Data 5
Genes (21): HSPA8 KDM2A LPAR4 LRP4 PAICS PAPOLA PILRB POLR2M PRMT5 PTCRA RAD51C RARG S100PBP SF3B3 SH3GL1 SSH2 TLN1 TRAF6 TRIM68 WHR1 WT1

Column: 41467_2019_9028_MOESM8_ESM.xlsx-gene_sets-Unnamed_209
Caption: 19 M2, and 14 M3 patients relative to normal bone marrow cells (n = **5**)  Supplementary Data 5
Genes (21): ECPAS ICMT LRRC8C LRRTM2 PAM PAPOLG PLA2G7 PPP1CB PRPS1 PTGER2 RASGRP2 RBBP8 SACM1L SH3BP2 SIRT5 ST8SIA4 STXBP5 TMEM260 TRH TYW2 XPNPEP1

Column: 41467_2019_9028_MOESM8_ESM.xlsx-gene_sets-Unnamed_210
Caption: 19 M2, and 14 M3 patients relative to normal bone marrow cells (n = **5**)  Supplementary Data 5
Genes (21): BLTP1 IDH2 LTC4S LTK PAWR PCMTD1 PLAUR PPP2R1A PSIP1 RASGRP3 RBMS3 RFC2 SAMD9L SKAP2 SLC35F6 STAB1 TBC1D4 TMEM80 TRIB1 TTLL5 XPOT

Column: 41467_2019_9028_MOESM8_ESM.xlsx-gene_sets-Unnamed_211
Caption: 19 M2, and 14 M3 patients relative to normal bone marrow cells (n = **5**)  Supplementary Data 5
Genes (21): IFRD2 LTK LYZ PBX1 PDCD6 PLD3 PPP3CA PSMD1 RASSF2 RCAN1 RESF1 RFC3 SAR1B SLC16A1 SMC2 STAM2 TBC1D8 TNIP2 TRIO TYW1 YWHAB

Column: 41467_2019_9028_MOESM8_ESM.xlsx-gene_sets-Unnamed_212
Caption: 19 M2, and 14 M3 patients relative to normal bone marrow cells (n = **5**)  Supplementary Data 5
Genes (21): IFT122 KLF7 LYST LZTS1 PCNA PEX3 PLEK PRNP PSMG1 RBBP6 REST RFC4 SAV1 SLC25A22 SNN STK17B TCN2 TNPO2 TUBB2A UMPS ZCCHC8

Column: 41467_2019_9028_MOESM8_ESM.xlsx-gene_sets-Unnamed_213
Caption: 19 M2, and 14 M3 patients relative to normal bone marrow cells (n = **5**)  Supplementary Data 5
Genes (21): IGF2R KLRG1 MAMDC2 MAN1A1 PDLIM5 PHACTR2 PLSCR4 PROM1 RAD51 RBM10 RET RHEB SCRN3 SLC25A38 SORL1 STX16 TCP11L2 TP53BP1 TWF1 VAMP5 ZDHHC11

Column: 41467_2019_9028_MOESM8_ESM.xlsx-gene_sets-Unnamed_214
Caption: 19 M2, and 14 M3 patients relative to normal bone marrow cells (n = **5**)  Supplementary Data 5
Genes (21): ILF2 KMT2A MAN2B1 MAP1A PECAM1 PHAX PLXDC2 PSIP1 RAD54L REEP5 RHBDD3 RMI1 SCYL3 SLC27A2 SPIN2A TCIRG1 TIA1 TRIM27 TYROBP WDR55 ZFR

Column: 41467_2019_9028_MOESM8_ESM.xlsx-gene_sets-Unnamed_215
Caption: 19 M2, and 14 M3 patients relative to normal bone marrow cells (n = **5**)  Supplementary Data 5
Genes (21): ILF3 KNOP1 MAP2K6 MAP3K1 PFAS PHF20L1 PNPLA7 PSMD10 RANBP1 RGCC RNASE2 RNF113A SDAD1 SLC35E2B SPIN2B TIA1 TIFA UAP1L1 UPF2 ZCWPW1 ZMIZ1

Column: 41467_2019_9028_MOESM8_ESM.xlsx-gene_sets-Unnamed_216
Caption: 19 M2, and 14 M3 patients relative to normal bone marrow cells (n = **5**)  Supplementary Data 5
Genes (21): IMMP2L KPNA2 MAP3K19 MAP3K2 PFKM PHF3 PPP1R3B PTEN RBBP7 RIN3 RNASE6 RNF123 SEC22A SLC4A4 SPRR1A TIMP1 TMEM154 UCK2 UPF3B ZMYM6 ZNF189

Column: 41467_2019_9028_MOESM8_ESM.xlsx-gene_sets-Unnamed_217
Caption: 19 M2, and 14 M3 patients relative to normal bone marrow cells (n = **5**)  Supplementary Data 5
Genes (21): INPP5K KRI1 MAP3K8 MAPK3 PI4K2B PIAS1 PRAM1 PTGER2 RFC2 RNASEH2A RNF19B RPL23 SETD6 SNRNP27 SSNA1 TLR2 TMEM158 URGCP USP3 ZMYND8 ZSCAN12

Column: 41467_2019_9028_MOESM8_ESM.xlsx-gene_sets-Unnamed_218
Caption: 19 M2, and 14 M3 patients relative to normal bone marrow cells (n = **5**)  Supplementary Data 5
Genes (21): IP6K2 LARP4 MAP4K4 MAX PIGM PLA2G4A PRICKLE1 PTGER4 RFC3 ROBO3 RPA3 RPS26 SETDB2 SLC9D1 SNRNP70 STARD8 TMEM71 USP24 VNN1 ZBTB35 ZXDC

Column: 41467_2019_9028_MOESM8_ESM.xlsx-gene_sets-Unnamed_219
Caption: 19 M2, and 14 M3 patients relative to normal bone marrow cells (n = **5**)  Supplementary Data 5
Genes (19): IPO11 LDB1 MCAM PIK3C2A PLCL2 PRKCQ PTP4A1 RFC4 RPL13 RPS4Y1 RRM1 SKP2 SOCS2 SVIL TMEM106A TMEM86A USP4 WDFY1 ZNF22

Column: 41467_2019_9028_MOESM8_ESM.xlsx-gene_sets-Unnamed_220
Caption: 19 M2, and 14 M3 patients relative to normal bone marrow cells (n = **5**)  Supplementary Data 5
Genes (20): IQSEC1 LGALS1 MAVS MCL1 PIK3CB PLS3 PRNP PXDN RFC5 RPS6KA4 RRAGD RRM2 SLC22A15 SOD2 SYDE1 TMEM154 TNFAIP3 VAV1 WDR49 ZNF274

Column: 41467_2019_9028_MOESM8_ESM.xlsx-gene_sets-Unnamed_221
Caption: 19 M2, and 14 M3 patients relative to normal bone marrow cells (n = **5**)  Supplementary Data 5
Genes (20): CDC50A IRGQ LPAR6 MAX MED14 PLCG2 PLXNC1 PSTPIP2 RAB27A RMI2 RRAS2 RRM2 RSBN1L SLC25A37 SPECC1L TBC1D9B TNS1 VPS37C WEE1 ZNF91

Column: 41467_2019_9028_MOESM8_ESM.xlsx-gene_sets-Unnamed_222
Caption: 19 M2, and 14 M3 patients relative to normal bone marrow cells (n = **5**)  Supplementary Data 5
Genes (20): IRAG2 ITFG2 MBNL1 MEFV POLA1 POLI PTPRJ RBM12 RNASE2 RUFY3 SAMHD1 SCCPDH SLC25A43 SPOP TFAP4 TMEM71 TOB1 WNT10B XAF1 ZWILCH

Column: 41467_2019_9028_MOESM8_ESM.xlsx-gene_sets-Unnamed_223
Caption: 19 M2, and 14 M3 patients relative to normal bone marrow cells (n = **5**)  Supplementary Data 5
Genes (20): KAT5 LRP6 MEF2A MFSD2B POLA2 PPCS PXMP4 RBM3 RNASEH2A RUNX1 SCFD2 SCN1B SLC35F5 SRD5A1 TFB2M TMF1 TP53INP1 WSB1 ZFP36 ZWINT

Column: 41467_2019_9028_MOESM8_ESM.xlsx-gene_sets-Unnamed_224
Caption: 19 M2, and 14 M3 patients relative to normal bone marrow cells (n = **5**)  Supplementary Data 5
Genes (18): KAT7 LRRFIP1 MGA MIA POLQ PPIG PYGL RBMX RPA3 S100A10 SCPEP1 SELL SNX27 SRP54 THEMIS2 TMTC2 TPSAB1 WTAP

Column: 41467_2019_9028_MOESM8_ESM.xlsx-gene_sets-Unnamed_225
Caption: 19 M2, and 14 M3 patients relative to normal bone marrow cells (n = **5**)  Supplementary Data 5
Genes (18): AFG2B KIF14 LUC7L3 MGAT4A MIS18A PPM1K PPM1L QSOX1 RGS1 RPF2 SAC3D1 SEL1L3 SERINC2 SRPK2 THOC5 TNFRSF10A TPSB2 YY1

Column: 41467_2019_9028_MOESM8_ESM.xlsx-gene_sets-Unnamed_226
Caption: 19 M2, and 14 M3 patients relative to normal bone marrow cells (n = **5**)  Supplementary Data 5
Genes (18): KIF4A LUZP1 MGST1 MLLT10 PPP4R2 PRDX4 RAB27B RGS2 RPP40 SAMD4B SERPINB10 SH2B3 SRRD SRXN1 TLE4 TNFSF10 TRIM14 ZBTB16

Column: 41467_2019_9028_MOESM8_ESM.xlsx-gene_sets-Unnamed_227
Caption: 19 M2, and 14 M3 patients relative to normal bone marrow cells (n = **5**)  Supplementary Data 5
Genes (18): KLC1 MAFG MICALL2 MOCOS PRG2 PRKAA1 RAB37 RHOT1 RRM1 SCAF4 SERPINB8 SKP2 SRSF11 ST3GAL2 TM9SF1 TNRC6B TRIM5 ZBTB20

Column: 41467_2019_9028_MOESM8_ESM.xlsx-gene_sets-Unnamed_228
Caption: 19 M2, and 14 M3 patients relative to normal bone marrow cells (n = **5**)  Supplementary Data 5
Genes (18): ITPRID2 KLHDC3 MAP3K1 MKNK1 MPO PRIM1 PRPF38A RAB4A RIPK2 RUVBL2 SCN9A SERPINE2 SLC35F6 ST8SIA4 TMCC2 TOR1AIP1 TRIM6-TRIM34 ZBTB24

Column: 41467_2019_9028_MOESM8_ESM.xlsx-gene_sets-Unnamed_229
Caption: 19 M2, and 14 M3 patients relative to normal bone marrow cells (n = **5**)  Supplementary Data 5
Genes (18): CDC50A KPNA1 MAP3K4 MLC1 MRPL48 PRKCH PRPF40A RAC2 RLIM SAPCD1 SEC13 SFXN1 SLC39A2 SSRP1 STAM2 TPP1 TSC22D3 ZNF266

Column: 41467_2019_9028_MOESM8_ESM.xlsx-gene_sets-Unnamed_230
Caption: 19 M2, and 14 M3 patients relative to normal bone marrow cells (n = **5**)  Supplementary Data 5
Genes (18): KPNA6 MAP4K3 MLKL MRPS34 PRKD3 PRRC2C RALGPS2 RNASE6 SEC11C SEMA4G SHCBP1 SLC44A4 ST6GAL1 STAMBPL1 TMEM63A TRERF1 TSPAN33 ZRSR2

Column: 41467_2019_9028_MOESM8_ESM.xlsx-gene_sets-Unnamed_231
Caption: 19 M2, and 14 M3 patients relative to normal bone marrow cells (n = **5**)  Supplementary Data 5
Genes (17): LAPTM5 MAP4K4 MMP2 MS4A3 PROM1 PSMA5 RASGEF1B RNF11 SEMA6A SERPINE2 SHQ1 SLC8B1 STAT4 STAT5B TNFAIP3 TRIQK TXNIP

Column: 41467_2019_9028_MOESM8_ESM.xlsx-gene_sets-Unnamed_232
Caption: 19 M2, and 14 M3 patients relative to normal bone marrow cells (n = **5**)  Supplementary Data 5
Genes (17): LDLR MAP4K5 MRC2 MUC3A PRPS1 PSPC1 RCN3 RNF5 SEMA6C SF3A3 SKA3 SLPI SUZ12 SZRD1 TNFSF12-TNFSF13 TYROBP ULK1

Column: 41467_2019_9028_MOESM8_ESM.xlsx-gene_sets-Unnamed_233
Caption: 19 M2, and 14 M3 patients relative to normal bone marrow cells (n = **5**)  Supplementary Data 5
Genes (17): LEF1 MAPK1 MSRB1 MUSK PSIP1 PTER REC114 RNF6 SIN3B SIVA1 SKAP2 SMARCA5 SYNCRIP TAF6 TNFSF13 UBE2W USP11

Column: 41467_2019_9028_MOESM8_ESM.xlsx-gene_sets-Unnamed_234
Caption: 19 M2, and 14 M3 patients relative to normal bone marrow cells (n = **5**)  Supplementary Data 5
Genes (17): LIG1 MAPK8 MSRB3 MYCBP PSME1 PTH2R REC8 RPL10A SKAP2 SKP2 SLC25A5 SNCG SYNJ2 TBC1D4 TOX USP54 VCAN

Column: 41467_2019_9028_MOESM8_ESM.xlsx-gene_sets-Unnamed_235
Caption: 19 M2, and 14 M3 patients relative to normal bone marrow cells (n = **5**)  Supplementary Data 5
Genes (17): LMAN2 MARK3 MST1 MYF6 PSME4 PTPN2 RGS1 RPL11 SLAIN1 SLC15A2 SLC27A2 SP2 TAF1A TBCB TP53TG5 VAMP4 WBP2

Column: 41467_2019_9028_MOESM8_ESM.xlsx-gene_sets-Unnamed_236
Caption: 19 M2, and 14 M3 patients relative to normal bone marrow cells (n = **5**)  Supplementary Data 5
Genes (16): LMNB2 MYLK N4BP2L1 PTGER2 PURA RNF128 RPL15 SLC17A9 SLC25A40 SLFN13 SPDEF TATDN3 TCF3 TTI2 VSIG10 WDR26

Column: 41467_2019_9028_MOESM8_ESM.xlsx-gene_sets-Unnamed_237
Caption: 19 M2, and 14 M3 patients relative to normal bone marrow cells (n = **5**)  Supplementary Data 5
Genes (17): FYRD1 LPCAT1 MBOAT1 MYL11 NABP1 PTGS1 RAB40B RNF180 RPL22 SLC18A1 SLC35B4 SMARCA4 SPOP TECR TUSC2 WSB1 YPEL2

Column: 41467_2019_9028_MOESM8_ESM.xlsx-gene_sets-Unnamed_238
Caption: 19 M2, and 14 M3 patients relative to normal bone marrow cells (n = **5**)  Supplementary Data 5
Genes (17): LRPAP1 MBOAT2 MYO19 NATD1 RAB37 RAD52 RNF217 RPL30 SLC22A14 SLFN13 SMC4 SS18 TDRD7 TEFM VIL1 WT1 YPEL3

Column: 41467_2019_9028_MOESM8_ESM.xlsx-gene_sets-Unnamed_239
Caption: 19 M2, and 14 M3 patients relative to normal bone marrow cells (n = **5**)  Supplementary Data 5
Genes (17): LY6G5B MCM8 MYRF NCF4 RAD51 RALA RPL31 S100A6 SLC22A5 SND1 SNRPD3 SSX2IP TEFM TFPI VPREB3 YPEL3 ZBTB16

Column: 41467_2019_9028_MOESM8_ESM.xlsx-gene_sets-Unnamed_240
Caption: 19 M2, and 14 M3 patients relative to normal bone marrow cells (n = **5**)  Supplementary Data 5
Genes (17): MAGED1 MED10 NAAA NDFIP2 RAD51AP1 RALBP1 RPL37 SBSN SLC24A2 SNRNP25 SNRPE STARD8 TGDS THYN1 XRCC1 ZBTB20 ZBTB41

Column: 41467_2019_9028_MOESM8_ESM.xlsx-gene_sets-Unnamed_241
Caption: 19 M2, and 14 M3 patients relative to normal bone marrow cells (n = **5**)  Supplementary Data 5
Genes (17): MAN2C1 MED13L NCALD NDRG3 RAD54L RAP1GDS1 RPL7 SCIN SLC33A1 SNRNP40 SOCS2 SYNGR2 TIA1 TLR2 ZC3H6 ZHX3 ZMAT3

Column: 41467_2019_9028_MOESM8_ESM.xlsx-gene_sets-Unnamed_242
Caption: 19 M2, and 14 M3 patients relative to normal bone marrow cells (n = **5**)  Supplementary Data 5
Genes (15): MAP3K13 MED27 NCAPG2 NDST2 RANBP1 RASEF RPL8 SLC35E2B SNX10 SPC25 TAB2 TIAL1 TMA16 ZEB2 ZMYM2

Column: 41467_2019_9028_MOESM8_ESM.xlsx-gene_sets-Unnamed_243
Caption: 19 M2, and 14 M3 patients relative to normal bone marrow cells (n = **5**)  Supplementary Data 5
Genes (16): MAPK8 MIER1 NCF4 NETO2 RBBP7 RBCK1 RPL9 SERPINB6 SLC39A4 SPC25 SRPRB TAF6L TICAM1 TMEM154 ZNF207 ZNF518A

Column: 41467_2019_9028_MOESM8_ESM.xlsx-gene_sets-Unnamed_244
Caption: 19 M2, and 14 M3 patients relative to normal bone marrow cells (n = **5**)  Supplementary Data 5
Genes (16): LYSET MAPKAP1 MIER3 NCKIPSD NFAM1 RBBP8 RBM12B RPS12 SERPINE2 SLC43A1 SPDL1 SSRP1 TCP1 TIPRL ZNF394 ZNF638

Column: 41467_2019_9028_MOESM8_ESM.xlsx-gene_sets-Unnamed_245
Caption: 19 M2, and 14 M3 patients relative to normal bone marrow cells (n = **5**)  Supplementary Data 5
Genes (16): MAPRE1 MLKL NCR1 NKG7 RBM17 RFC2 RPS17 SH3GLB1 SLC7A6 SRD5A3 STMN1 THRA TIPE2 TMEM183A ZNF655 ZNF688

Column: 41467_2019_9028_MOESM8_ESM.xlsx-gene_sets-Unnamed_246
Caption: 19 M2, and 14 M3 patients relative to normal bone marrow cells (n = **5**)  Supplementary Data 5
Genes (15): MCM2 MND1 NDST1 NOD2 RBM27 RFC3 RPS21 SH3KBP1 SLIT1 STYXL1 SUV39H2 TIMM44 TMEM62 TNFRSF1A ZNRF1

Column: 41467_2019_9028_MOESM8_ESM.xlsx-gene_sets-Unnamed_247
Caption: 19 M2, and 14 M3 patients relative to normal bone marrow cells (n = **5**)  Supplementary Data 5
Genes (14): MCM4 MOB1B NFATC2IP NRIP3 RBPJ RFC4 RPS23 SIKE1 SNRNP70 TAF9B TCF4 TLE2 TMPPE TNFSF10

Column: 41467_2019_9028_MOESM8_ESM.xlsx-gene_sets-Unnamed_248
Caption: 19 M2, and 14 M3 patients relative to normal bone marrow cells (n = **5**)  Supplementary Data 5
Genes (14): DYNLT2B MCM5 MON2 NIPBL NUMB REL RFC5 RPS26 SKI SNUPN TAL1 TLE4 TNFSF13B TNPO2

Column: 41467_2019_9028_MOESM8_ESM.xlsx-gene_sets-Unnamed_249
Caption: 19 M2, and 14 M3 patients relative to normal bone marrow cells (n = **5**)  Supplementary Data 5
Genes (14): MCM7 MPO NNMT OGT RFX7 RGS10 RPS4Y1 SLC15A2 SNX13 TANC1 TFDP1 TMEM176A TOP2A TRA2A

Column: 41467_2019_9028_MOESM8_ESM.xlsx-gene_sets-Unnamed_250
Caption: 19 M2, and 14 M3 patients relative to normal bone marrow cells (n = **5**)  Supplementary Data 5
Genes (14): MCRS1 MSL2 NPAT OLIG1 RFXAP RMND5A RPS8 SLC18A2 SNX19 TCF19 TIMM21 TMPO TRAF3IP3 TRAK2

Column: 41467_2019_9028_MOESM8_ESM.xlsx-gene_sets-Unnamed_251
Caption: 19 M2, and 14 M3 patients relative to normal bone marrow cells (n = **5**)  Supplementary Data 5
Genes (14): ME2 MTMR10 NR0B2 ORAI1 RHBDD3 RPA3 RRP1B SLC25A53 SNX27 TCP1 TIMM23 TMX4 TRAPPC10 TRIM13

Column: 41467_2019_9028_MOESM8_ESM.xlsx-gene_sets-Unnamed_252
Caption: 19 M2, and 14 M3 patients relative to normal bone marrow cells (n = **5**)  Supplementary Data 5
Genes (13): DYNLT2B ME3 MTCL2 MTMR12 NRAS ORMDL1 RNF149 RPL31 RSL24D1 SLC26A3 TIMMDC1 TNFRSF13B TRIM14

Column: 41467_2019_9028_MOESM8_ESM.xlsx-gene_sets-Unnamed_253
Caption: 19 M2, and 14 M3 patients relative to normal bone marrow cells (n = **5**)  Supplementary Data 5
Genes (14): MED10 MTMR2 NUSAP1 OS9 RNF217 RPS15A RYBP SLC28A2 SOX21 TIMELESS TMEM106C TNIP1 TRIM33 TRMT13

Column: 41467_2019_9028_MOESM8_ESM.xlsx-gene_sets-Unnamed_254
Caption: 19 M2, and 14 M3 patients relative to normal bone marrow cells (n = **5**)  Supplementary Data 5
Genes (14): MIPEP MYH9 OLAH OSBPL5 RNPC3 RRM1 SARAF SLC31A2 SPATA2L TIMM13 TMEM168 TOE1 TRMT1L TSC1

Column: 41467_2019_9028_MOESM8_ESM.xlsx-gene_sets-Unnamed_255
Caption: 19 M2, and 14 M3 patients relative to normal bone marrow cells (n = **5**)  Supplementary Data 5
Genes (14): FAABTP MKI67 MYSM1 OR2S2 OSCAR RPL14 SATB1 SAV1 SLC35D2 SPTBN5 TIMM23 TOX4 TRMT6 TSG101

Column: 41467_2019_9028_MOESM8_ESM.xlsx-gene_sets-Unnamed_256
Caption: 19 M2, and 14 M3 patients relative to normal bone marrow cells (n = **5**)  Supplementary Data 5
Genes (14): MKLN1 N4BP2 OSM P4HB RPL15 SCAMP3 SCD SLC38A9 SPX TIPIN TRIM14 TSPAN32 TTC28 VMA12

Column: 41467_2019_9028_MOESM8_ESM.xlsx-gene_sets-Unnamed_257
Caption: 19 M2, and 14 M3 patients relative to normal bone marrow cells (n = **5**)  Supplementary Data 5
Genes (14): MLXIP NAA35 PABPN1 PAM RPL27A SCPEP1 SCRN1 SLC48A1 SRSF11 TMEM106C TMEM203 TSPAN9 TTC4 TUBB4B

Column: 41467_2019_9028_MOESM8_ESM.xlsx-gene_sets-Unnamed_258
Caption: 19 M2, and 14 M3 patients relative to normal bone marrow cells (n = **5**)  Supplementary Data 5
Genes (14): MPDU1 NABP1 PAPLN PAX5 PGAP4 RPS11 SEC22B SELL SLC6A13 SSRP1 TMEM209 TTC38 TTF2 TULP3

Column: 41467_2019_9028_MOESM8_ESM.xlsx-gene_sets-Unnamed_259
Caption: 19 M2, and 14 M3 patients relative to normal bone marrow cells (n = **5**)  Supplementary Data 5
Genes (14): MPND NABP2 PARP8 PCDHB12 RPS27L SEC23A SERPINB6 SLC6A4 STAC TMEM38B TMEM9 TUBD1 TUSC2 TXNDC15

Column: 41467_2019_9028_MOESM8_ESM.xlsx-gene_sets-Unnamed_260
Caption: 19 M2, and 14 M3 patients relative to normal bone marrow cells (n = **5**)  Supplementary Data 5
Genes (14): MPPED2 NAIP PDAP1 PDE3B RPS6KC1 SELL SERPINE2 SLC6A9 STAT1 TMEM97 TNPO3 TUBE1 TXNIP UBE2L3

Column: 41467_2019_9028_MOESM8_ESM.xlsx-gene_sets-Unnamed_261
Caption: 19 M2, and 14 M3 patients relative to normal bone marrow cells (n = **5**)  Supplementary Data 5
Genes (12): MPRIP NANS PDCD2 PDXK RSBN1L SH3BP4 SLC7A8 STEAP3 TOP2A TXN TXNL4B USP33

Column: 41467_2019_9028_MOESM8_ESM.xlsx-gene_sets-Unnamed_262
Caption: 19 M2, and 14 M3 patients relative to normal bone marrow cells (n = **5**)  Supplementary Data 5
Genes (14): MPST NBAS PDE4B PEX3 RSF1 SERP1 SIGMAR1 SMAD7 STMN1 TP53BP1 TPX2 TYK2 UBXN4 VPS33B

Column: 41467_2019_9028_MOESM8_ESM.xlsx-gene_sets-Unnamed_263
Caption: 19 M2, and 14 M3 patients relative to normal bone marrow cells (n = **5**)  Supplementary Data 5
Genes (14): MPZL1 NCOR1 PDE4DIP PGK1 RSRC1 SET SIVA1 SMIM10L1 STRA6 TRA2B TRMT5 UBE2J1 UNC50 WIPI2

Column: 41467_2019_9028_MOESM8_ESM.xlsx-gene_sets-Unnamed_264
Caption: 19 M2, and 14 M3 patients relative to normal bone marrow cells (n = **5**)  Supplementary Data 5
Genes (14): MRPL42 MT-ND2 PDGFB PIK3CB RUNDC1 SH3BGRL SKAP2 SOCS2 STX17 TRIM24 TTC27 UCHL3 USP48 WNT1

Column: 41467_2019_9028_MOESM8_ESM.xlsx-gene_sets-Unnamed_265
Caption: 19 M2, and 14 M3 patients relative to normal bone marrow cells (n = **5**)  Supplementary Data 5
Genes (14): MRPS2 NECAP1 PES1 PJA2 RYK SH3BP4 SLC38A1 SPNS2 SULT4A1 TTC27 TYMS UCKL1 USP9Y XK

Column: 41467_2019_9028_MOESM8_ESM.xlsx-gene_sets-Unnamed_266
Caption: 19 M2, and 14 M3 patients relative to normal bone marrow cells (n = **5**)  Supplementary Data 5
Genes (14): MTHFD1 NEK2 PGC PLD1 S100Z SH3BP5 SLC41A1 SRXN1 SYS1 TTC8 UBE2T USP11 VPS33A YIF1B

Column: 41467_2019_9028_MOESM8_ESM.xlsx-gene_sets-Unnamed_267
Caption: 19 M2, and 14 M3 patients relative to normal bone marrow cells (n = **5**)  Supplementary Data 5
Genes (14): MTMR12 NFE2L1 PHLPP2 PLEKHA5 SART3 SLC25A46 SLC9A7 ST6GALNAC3 SYT13 TTK UBR7 VAMP1 VPS54 ZBTB16

Column: 41467_2019_9028_MOESM8_ESM.xlsx-gene_sets-Unnamed_268
Caption: 19 M2, and 14 M3 patients relative to normal bone marrow cells (n = **5**)  Supplementary Data 5
Genes (14): MXD4 NFKB1 PIPOX PLEKHG3 SAV1 SLC35F2 SMC4 ST7 TAF6L TTLL12 UGDH VAPB VTA1 ZBTB20

Column: 41467_2019_9028_MOESM8_ESM.xlsx-gene_sets-Unnamed_269
Caption: 19 M2, and 14 M3 patients relative to normal bone marrow cells (n = **5**)  Supplementary Data 5
Genes (14): MYEF2 NFKBIA PITRM1 PLOD3 SCAMP1 SLC38A10 SOCS2 STAM2 TANK TUFM UMPS VPS13B VWA3A ZDHHC3

Column: 41467_2019_9028_MOESM8_ESM.xlsx-gene_sets-Unnamed_270
Caption: 19 M2, and 14 M3 patients relative to normal bone marrow cells (n = **5**)  Supplementary Data 5
Genes (14): MYL6 NIN PJA1 PLP2 SCARF1 SLC39A6 SPATS2L STK17B TBC1D9 TUSC1 UNG VPS52 WDR20 ZFYVE26

Column: 41467_2019_9028_MOESM8_ESM.xlsx-gene_sets-Unnamed_271
Caption: 19 M2, and 14 M3 patients relative to normal bone marrow cells (n = **5**)  Supplementary Data 5
Genes (14): MYLK NIPBL PKN1 PPM1K SCYL3 SMAD2 SPC25 STX3 TCP1 TXN VKORC1L1 VRK3 WDR76 ZNF266

Column: 41467_2019_9028_MOESM8_ESM.xlsx-gene_sets-Unnamed_272
Caption: 19 M2, and 14 M3 patients relative to normal bone marrow cells (n = **5**)  Supplementary Data 5
Genes (14): MYO18A NKTR NTAQ1 PLAC8 PPP1R21 SEC22A SNX6 SPRED2 STXBP5 TF TYMS VPREB1 WIPF1 ZNF32
